Gene lists read by software from the paper's tables and supplementary files (Rummagene). Names were converted to human gene symbols, whatever the organism studied; row order is not kept.

Genes (2075): B3GNT2 SERINC3 DARS1 MMP14 RAD54L SOX4 LOXL4 PRELID3B SYTL2 CEACAM1 RNF213 NUMA1 DBT CPT1A E2F4 HK1 OR51I2 JARID2 GOT2 P4HA1 PCDH7 SLC37A2 ARL4D EMP3 SENP2 ATG7 RALGAPA2 RBMXL1 MED20 ARL4C KCNC4 KLF12 ATG4D TMEM158 ENAH EXT1 DNAI3 RIPOR3 OGT TRNP1 IFIT2 OR51B5 RPS6KB2 NECTIN3 ZSCAN31 SEPTIN3 GUCD1 EPB41L1 CLDN4 EMC1 ATG16L2 SEMA3A B3GALT5 TSPAN13 TSPAN3 LTB4R GCLC CD99 IGF2 PRRG2 TASOR2 WNT7A ARNT2 LAMA3 NABP2 B4GALT7 PYGB COXFA4 NOL9 MAMLD1 ANXA5 OAT CYP11B1 CDKAL1 MIDN PRKAB1 IGBP1 SOX8 SNX1 DDA1 HCFC1 RABEP1 ZMAT2 VEGFA TRIM24 MCFD2 WWC1 CRY2 OR10H1 SLC35E1 PDIA4 ELFN2 WDR37 ALDH3B1 IGFBP2 PLEKHG4 CKAP5 SLC2A13 CREBBP FASTKD3 DYNLL1 XPR1 GPR63 SLC38A5 SPOCD1 ATP6V0D1 GOSR1 TFAP2A SRM PCNA SMURF2 MAP3K11 CD33 BAX RBPMS2 FGFR4 AVPI1 LGALS7 SEPTIN11 BOD1L1 ZNF469 NUP58 TANGO2 SIRT3 EPG5 MORN1 CRYBG1 S100A14 COG4 MAP2K5 TRAM2 S100A10 GTF2F1 AURKAIP1 CMYA5 ADAM11 SNAP47 CDKN2B ABHD17C SSR2 DHCR7 RND3 KCTD12 FBXO32 PLSCR1 MYO1B HSPA8 VPS11 PRDX2 CFAP74 GARNL3 ALDOA ATP13A3 TMSB10 TBC1D16 C8orf33 GRSF1 MRPS18A UBE2G1 TARS1 RNF141 SP1 COQ8A DCST2 KDELR3 SERPINE1 HDAC4 EIF4E3 UTP23 TBCEL AASDHPPT MEGF8 XBP1 ANAPC2 AP5Z1 ATG13 PSAT1 PABPC1 EIF2B1 ATP2B4 COMMD9 COQ4 FRMD8 PLOD2 RNF185 SLC4A1AP ZNF431 ARFRP1 CRIM1 OR51M1 PACS1 STING1 TNFSF9 ACAT2 UGGT2 KNOP1 TMEM132B SCYL2 PPARG RPL12 SFT2D2 NFXL1 LDLRAD3 IRS2 PGF EVA1C SOCS4 HOXC13 CCDC51 KCNQ2 AKR1B10 IK SLC25A32 NECTIN4 PRKACB CEBPG CYCS APH1A FLYWCH1 PPP1R3B SMARCC1 OSGIN1 ATXN7L1 TCF7L1 DNAJC8 NR6A1 MTARC1 FASTK CAV1 GADD45B PDGFC SOWAHC RARS1 CREBL2 TMEM248 NPC2 SPATS2L SEMA3C RAE1 VCF1 BAZ1A SUMF1 TCP1 ST3GAL1 ATP1B1 HMGXB4 CSNK1G3 SEMA3B RNF152 RDH10 SYBU CUL4B GDPD5 FOXK1 PBX1 POLDIP2 DEGS1 SFXN1 EMP1 LYPD6 KLK6 DVL3 SERINC5 DIP2A MERTK ZBED2 FAHD2A MRPS23 SLC17A9 ADSS2 DKK1 SRSF10 MRPS34 NEDD1 EIF4A2 CACNB3 ABCD1 RGS2 IFI6 ARL8B CCND1 AP3S1 RRP36 CCDC59 CRADD UHMK1 ARC CORO2B ZBTB25 UMPS TTLL3 ZNF562 PIK3R1 RPS6KA1 HGS ACTG1 SLC16A9 METTL22 ZFHX2 TMEM38B NTN1 AREG MAML3 MAML2 SLC25A37 RIPK2 ST6GAL1 RAC3 CCDC97 DPP9 CPM UGP2 GOLGA8B FAM120AOS FHL1 IFIT1 PROSER2 PUM3 GTF2H3 GRHL3 TBC1D22B UBE2E1 DDX46 FBXL18 TNS3 ZC3HC1 ELOVL5 PRSS23 WRAP53 VSIR DDB2 ECT2 SERPINH1 NUBP2 CSRP2 PPP3CA MAPRE1 SLC35F6 BHLHE40 UBE2H PGRMC1 OR51B4 KXD1 GTF3C2 HKDC1 P3H1 MALL PRKAA2 TRMT2A ASTN2 ZNF503 ABCA12 LUC7L3 TBC1D10A AP3M2 TAF1D PLS3 RBP1 CD47 ADGRA3 ESD SIAH2 CXXC1 ZIC2 FXYD3 MICALL1 TEAD1 PDE3B RIF1 FBXO44 SEPTIN7 SNX3 CASP10 TRIM44 STK38L MAT2A AGPAT3 PPA1 FAT2 SLC61A1 PRR36 ZNF804A ATP1A3 QRICH1 RFLNB MED25 EPHB2 SPARC PHF10 NR2F2 JPH1 KIF5A CDK11B CPOX TRIR LAMP1 SLC7A1 MDM2 ANXA10 CCDC138 HR SNRNP48 NATD1 LMAN1 RGL3 GAPDH NBR1 MUC2 MIOS CTSC KPNB1 ADGRG1 MID1IP1 ATP9A PIK3R3 CCND3 LDHB PROM1 SIPA1L3 ANAPC13 EZR RNF123 TXNDC17 HIF1AN ETV1 PKD1L2 RCE1 ANKZF1 SH3BP5L TMEM97 ALDH3A2 SIRT7 DGKA SLC39A6 PIP4K2C PSME3 TEX19 SMAD3 NPM1 EPS8L2 MYO10 PLPPR2 LUZP1 ST6GALNAC4 EHD1 SH2B3 MED15 UGDH RECQL5 TRERF1 SFSWAP ZNF408 SH3PXD2B CBX3 USP49 LONP1 HDAC7 SAR1B XYLT1 SLC25A16 CSPG4 ZNF587 PDGFA LASP1 MAL2 NRBP1 SLC38A1 NET1 NLRX1 TIAM1 GPALPP1 MEF2C TRMT1 CPLX1 BMP4 ORMDL3 PDE9A MAP1B SEPTIN10 DDAH1 PER1 ALDH18A1 NDUFV1 MIS12 ADCY3 AP1M1 SPG21 OCEL1 F2RL1 ITPR3 FAM241A FOXO1 FOXN2 TOX4 OXCT1 UNK FOXO6 LAPTM4B GPX8 PDZD8 ZC3H3 ABT1 OSBPL6 PTK7 ZDHHC3 NOVA2 TSC22D4 UBE2D2 TRRAP RAD21 SMC5 SUB1 OTUD6B UTP4 TERF2 ZNF608 ZFYVE1 RBM22 SMS ATP6V1G1 TRIM36 TMEM59L MEF2D EME2 TUBA1C BCAM TPRN GDI1 PRPF6 SIPA1L1 TMEM184C ZER1 MCM4 ATP11A MOCS3 MSX2 SDHC PTPRG TNIK DCAF13 OR52D1 STAMBP UBXN4 STAT2 NAB1 CD44 TNS4 INTS6L DNER HPS6 PTPN13 CLDND1 REEP3 MRPL39 ANKRD11 C18orf21 MISP MYRF SPTSSB TACC1 ARHGAP42 EIF4E SYNE3 ONECUT3 ZC3H12C LANCL1 ANK1 MAPK13 HPRT1 TMED7 PEBP1 RETREG2 ADGRE2 STOM ANGPTL4 TBC1D32 HS3ST1 XAB2 RPE65 HOXB6 VPS4B ITPRIPL2 FAM162A DHX30 RET PTPN1 SEC24D ASPH ZNF581 FLNB OSBPL1A RAN RFK H2BC11 SERPINB5 TPM4 TUBA1A HSD17B11 ARHGAP26 PSMD13 MFN1 POLR2B LAMA5 KLHL13 DUSP4 LAMC1 SIAE MDK KRR1 AKAP3 KCTD4 TRIB2 SPATA13 CLCN4 AHNAK ERO1A YBX1 EP400 MDGA1 SLC12A6 SHMT2 PLAT GMPS NKIRAS2 OPHN1 WLS PNPLA2 SOCS6 UBXN1 CARMIL2 TBX18 TNFAIP2 CCDC149 NPW MTAP HSBP1 MSANTD4 ZNF830 MINK1 ELF3 ATOX1 ZNF646 VIRMA AMOTL1 HSP90B1 YIPF4 CTTN TAPT1 SREBF1 RBM43 SLC7A5 HSD17B10 NFKBIA NR1D1 ADNP CCDC187 PCDHGA10 TBC1D19 RBM19 NQO1 VAMP8 ALDOC CSTA ZNF516 RYK ARLN USP40 GATB SNRNP70 PARG FBXW2 KRT81 ALOXE3 EFTUD2 SCD SCAMP1 NTAQ1 CEBPZ TMEM200A SPTLC1 TMEM106C ZC3HAV1 DVL2 CD83 WDR11 RAB3B CCN1 CTSB MTNAP1 KLHL7 PLXNB1 PSME4 NAP1L1 PFDN5 MFAP2 RHOD CALM1 DHCR24 ATF5 VAC14 FEM1C BLOC1S4 PLEKHG1 VAMP3 FOXC1 S100A11 CKAP4 GLS NMT2 PRKCZ LANCL2 MSH6 SLC2A12 LDHA HSPA12A LRP12 MCF2L FARSB SGCB MSX1 KIFC3 NKAIN1 SPOCK3 ALK FLVCR1 TUBB4A RAB5B TMEM245 FAM111A FSTL3 SF3B2 CLDN7 SCARB1 SEC23B ZNF385B FECH RARG TBX3 HINT1 BCL11A RBBP5 AGO1 MAN2B1 PGK1 C6orf141 PHTF2 AK3 PDLIM5 LFNG TNKS SKAP1 PBXIP1 DCAF7 TGM2 SMARCAL1 GPN2 ATP11C KITLG GM2A CLIC4 NGDN CTTNBP2 COASY MRPL9 GSDMB ADIPOR1 ZNF146 CGGBP1 CGN PHAF1 ACADVL GPRC5B FCF1 TMX4 KCNK1 MAT2B LINGO1 STAM CHST6 PIK3R4 CYB5B SPDYE1 PFDN1 INPP4A NUCKS1 MAN2A1 ZBTB20 ITCH ANKRD27 PML WDR91 SMU1 MANF ZNF304 FGFRL1 EHF FAM32A TMTC3 STXBP6 M6PR TGFB1I1 TSG101 TSC2 SCNN1A ITM2B RNF43 CPSF7 PREPL TPD52L2 ITGB8 KIF3C KDM3A FERMT1 KIAA2013 BICDL2 ATOSB URB1 MRFAP1L2 FTO CYP2S1 TBC1D17 ALDH1L1 RNF13 CHD3 RSBN1L AOPEP FNBP1 CCDC9B GRPEL1 TRIM3 PKIB EID2B GTF2F2 STIM2 SLC48A1 DOCK3 RPN2 ITPRIPL1 NLGN2 RAB40C GDA PLCB4 POM121 ITGB5 NOL8 DSP MIDEAS PGM3 MARVELD1 ATXN1L MRPL51 GYG1 CD2AP CDKN2A NEK6 AGFG2 EHD2 CACNA1A FAHD1 MXRA7 PTPA TTL AGFG1 CNKSR1 CANX MOB3B AMDHD2 TGFBR3 RNF167 PKN2 F3 HYCC2 BRSK1 REXO1 ARRDC4 PRKCI SUPT4H1 PLD1 HOXA9 KPNA2 PMS1 GAN VCL NOC3L REPIN1 PCSK7 SPEF2 CDK5R1 HACD3 PCM1 MAT1A ARFGEF3 TUBGCP2 SCRN1 ME2 TNFRSF10C FEM1A KRT80 SIPA1L2 PHLDA1 GID4 INTS13 HBA2 BNIP3L PDK3 PRDM1 SYPL1 PLXNB3 ABLIM3 EPRS1 HOXB7 NUDCD1 UACA UGGT1 TSPAN1 JUNB DOCK8 RTTN ATF6 VTI1A VKORC1L1 G3BP2 EEIG1 S100A4 ARF6 SKAP2 MCM3 FAM110C MRPL55 STT3B SLC16A7 IVNS1ABP PNPO CAV2 ATF7IP2 DDX49 DEPDC1 ATP6V1C1 CDR2 GNAS PALS1 NYAP1 FYTTD1 SESTD1 ZNF714 SMPD4 GFPT1 ARHGAP18 FOSB TUBGCP6 ABTB3 ATG14 EMILIN2 RAB3D TTC7A COMMD2 BCAR3 HELLS CCN3 VTA1 GPC4 POLR1B RBMS2 SLC20A1 PPIF PTPRF RBM48 TMTC1 NT5DC2 ADCY1 CTNNB1 ANKRD52 SLC45A1 S100A5 MGAT5 IGF2R MAGOH ADCY9 RAB17 TMT1A UBR5 DTX2 SEPTIN6 SERPINE2 CCNG1 IGF2BP3 SLC35A3 DCLK1 PFKFB2 TMEM123 AGBL5 PLSCR4 STT3A TFDP2 TRMT61B ADPRS STMN1 LYPD6B TNS2 MACF1 DDX41 CHCHD2 RUNX1 PIAS2 TRIM5 CTSA HADH YLPM1 SNTB1 CBFB EIF1AD SLC37A1 CHD9 NKX1-2 NEURL4 LPAR3 PSMB4 CTSD LCMT2 CAMK2D CNTD1 SLC36A4 UGT8 VCAN NPIPB5 SDSL MEIS2 ZBTB7B LRIG3 GET3 ROR1 ACSF3 CAPN6 FGFR3 GPR107 ZDHHC16 FGD6 PARP8 PDE2A PRRC1 BBS4 CHD7 RRAS CEMIP2 COPS7B CDK6 IPO5 CHD1L CDK5RAP3 TARBP1 PPP2R2A HEXA CAMLG KDM5A WNK4 ZNF169 IRF2BPL EFHD2 SNX10 EBI3 WBP2 APEX1 ATP6V1D ZNF423 SLC16A1 CUL9 EIF3K MAPDA TTC31 YEATS2 BDNF TP53I11 SYT1 DHDDS ELP5 PPRC1 INAVA BMP1 FXR1 UST GALNT10 ISCU GPN1 DPYSL2 GNAL PLK2 SLC25A20 EDC4 GALNT13 HOXA3 DENND5B EPB41L2 MAGOHB PJA2 LPIN3 SH3BP4 CTXN1 COIL CPEB4 CDHR3 MRPL50 FADS1 HSPA5 LOXL2 RNF26 VMA12 GPATCH3 SART3 RPL13A EHD4 TEF ATP6V0A2 ARHGEF4 NPLOC4 GLIS3 ERAP1 ARHGEF2 TMEM203 POP4 CEP78 PPP1R15A SLC52A2 SLC4A7 GRAMD1B CHMP5 RPRD1A MAP3K20 SLC6A9 ACACA PLCL2 RNF2 CHMP2B GCN1 SCARB2 CNTN1 GRIN2C CTNND1 URI1 NREP MTHFD2 GNAZ RGS12 DLG4 TK2 SLC24A1 TARDBP HSP90AB1 SRI NECTIN1 IFFO2 CDC37 DDIT4L ITGA2 LIPG VMP1 CCNG2 DSC3 EGR1 DOK3 GCA POLR1E AP1S1 LMO4 WWTR1 SULT1A1 ACTN4 PDIA3 PRKCA BORCS8 ZNF397 SEMA6A TIMP1 DNTTIP2 EIF3E L1CAM DHX16 PTGS2 GNS MAPK6 SLC25A12 SYT7 ARFGEF2 SNRNP200 AAAS TNFSF4 LGR4 TMA16 SMIM5 SPRY4 TANK MTUS1 PHLPP2 TSPAN6 ALDH4A1 APLP2 EMC4 MID1 DDX18 NAGPA BNIP3 EREG RCN2 DEPP1 RPGRIP1L CORO1B LPCAT4 ACER2 USP19 AP2A2 EPB41L5 ATL3 SH2B1 MGA XPNPEP3 AKAP12 TBL3 FBXW9 HPCAL4 IGFBP6 UBE3B LYN PABPC3 PLXNA2 HOXB4 PARP12 LCE1C RIOX2 UBE2J1 SLC25A36 NF2 ZDHHC13 NUAK2 MRPL38 MAP3K5 SMAD2 DNAJC3 AGPAT4 IL1RAP PPL ZNF451 HSPD1 TMEM200B CBX6 HLTF LRRC46 SSR3 HBA1 USP11 ITPRID2 MARCKSL1 TSLIG3A FOS CSGALNACT2 ZNF26 TAF10 ETFA ALDH7A1 KLF5 ENPEP ARF3 LAMP3 CBX5 NIPAL3 AJUBA ZNF33B RASAL2 ZSWIM8 PLEKHG2 FBXL20 HMCN2 HOGA1 ESCO1 G3BP1 MAOB PDIA6 ZBTB21 UNC13A DUSP6 RFX7 NME4 DNAJC10 PEPD GJB2 TRUB2 USP46 SMARCA2 PXDN IPMK C19orf53 CHML DDN MBNL3 PXN DNAJC13 LGALS3 PWWP3B UBR1 G6PD PLXNA1 PPIE KCTD10 ERRFI1 CALCOCO1 RPS29 CDC23 MAP2 DYNLL2 PGM1 GGT5 PPP2R3A EIF6 FASTKD2 HRNR TMX1 PARP1 ARB2A CLIP4 GATC RFX2 TMEM52 NLE1 ZNF385A TMOD3 APLP1 LIN52 CRAMP1 CCNB1IP1 SLC9A2 TKT TRAF3 PPAT ATP1B3 DDX10 RINL PARP14 TMEM41A DUS1L KCNH3 ANKRD24 CKAP2 FZD3 EPHB4 PIGL LBR LAMB3 FKBP5 IFT54 DHRS3 TENM3 KIAA0040 SIN3B NIBAN2 ZNF518B GRHL2 PTPN14 RHOA ASPSCR1 EML4 CYP27B1 COG1 MRPL11 CALU HSPA13 NDUFA10 NAV1 DGAT1 PI4K2A COMMD4 RASD2 MAP1LC3B BRI3BP IDH3B CXCL8 TRIML2 EIF4A3 TRIM56 ZNF468 GRIPAP1 RAP2B ARK2C ZNF121 LRRC14 MAPKAPK5 PTPRS SAMD4A CDS1 STK17A NR5A2 MED6 SPATS2 MRPS6 HIVEP3 ZMIZ1 TUFM ZBED5 MYPOP TOMM22 PLP2 ZFYVE26 TCF7 ABCA7 ZDHHC14 BAP1 SLC35B1 FHL2 ZNF254 GLO1 AREL1 GTF3C5 SAT1 ACO2 PTPN12 LAMB1 SMIM30 STX3 ZNF586 PTK2 SLC1A1 UQCC4 THBS1 LPP AGO2 LAD1 PPP4C INTS1 TGFB1 GFY TMEM65 RPRD1B TTLL5 KSR2 ARFGAP1 FA2H BTD BTG1 ANKS1A KIFBP DDX50 GANC TAF11 PSMG1 DGKH CYSRT1 CIAO3 PAICS SQLE NGFR BCL9L NPM2 SLC39A10 NCBP1 ATP6V1E1 EXOC7 TUSC2 IFIT3 DNMT3A FAM135A ARMH1 LAMB2 BLOC1S6 ZBTB5 NEBL SF3A3 PTDSS1 TJAP1 CASP4 DPP8 SUPT7L RFC3 SUPV3L1 SHC1 NRP2 IL18 ZNF525 SDCBP2 STXBP4 SLCO3A1 NAV3 LCE1E WASHC5 RPTOR EMB APEX2 TPP1 ADGRF1 G2E3 TLR3 GABRD CYP4F11 UBE2D1 MTRR UBA6 GPI METTL3 PHF5A STC2 SLC1A5 THAP12 COL9A3 SF3A1 NUP155 BBS2 PPP2R5B ATIC SHTN1 WDR3 CES3 KCTD5 ATP13A1 CD320 EGR3 YPEL5 DDTL CEMIP GOLGB1 ST6GALNAC5 FYN RABAC1 MEX3C SSU72 SPG7 MTOR H2AZ1 PARM1 CLIP2 SENP5 ANO1 GOLGA3 NIT2 ACSL4 ATG12 TUBB6 SMG8 PHAX ANKRD29 LRRFIP1 ZBTB18 STX16 KPNA3 ZNF532 DAPK1 TRMT44 ZNF92 EIF2AK2 CDIN1 H1-2 CBL STYXL1 ZNF197 SORL1 VPS33A RORC NAA15 INTS11 MKX ABCG2 PRSS3 CPSF1 PGS1 MCOLN1 CHST2 PLAUR EIF3G ZNRD2 DDX56 SCN3B VARS1 RTL9 TMEM222 TMEM45A HMGA2 PEF1 IKZF2 TCOF1 DYRK2 TRAF5 MBNL1 CPNE3 NUCB2 POFUT4 FHAD1 SETD7 DEF8 PLEKHA4 WDTC1 LTBP1 ITGB1 ACOX1 ZNF280C B4GALT1 MFN2 PTP4A1 TSPAN18 SYPL2 CYP4F3 CSE1L SDC4 TMEM33 PRDX5 KLHDC4 SDCBP GAREM1 CRLF1 YIPF6 ARFGAP2 WASHC2C SPEG DMWD NECAP2 TMED10 CYRIB EPHB3 PPME1 SLC35F2 VPS33B CEP170 R3HDM1 HBE1 FN3KRP COTL1 KIF26A PIM1 EGLN3 BRPF1 C2CD3 RAB6A NCAPD3 DIAPH2 RBM42 RRM1 RDH11 GPR3 LIMK2 KPNA6 TRIM29 FAM169A DBF4 MRPL10 ASB6 TMEM81 IMMT CREB3L2 POLR3F INPP4B MGST1 BSDC1 SERBP1 TSPAN14 NXPE3 DCBLD1 ALDH1A3 ADGRG6 AKAP8 PDE4B CASK LONRF2 NIPSNAP3A VSNL1 PRSS22 IL7 LRRC47 CMTR1 GLUL LGALSL KDELR2 C1orf116 SLC46A1 CIC ASMTL F2R NOC2L SEC23A DDT PPIP5K2 AMOT GAS7 FUCA1 SUSD2 PTAR1 IGFBP3 PIK3C3 CENPF PLAGL1 IL15 LRRC57 SMG6 MAGEA3 FASN LRP6 RHOBTB3 SOCS2 IL27RA HMGA1 TCF3 NDRG1 NELFE TFRC TPRG1L P2RY6 DESI2 CCDC14 RTF2 USP10 SERP1 BECN1 FAM20B LGALS1 DPYSL3 TMEM131L EIF3F KIAA1217 TNFAIP1 PALS2 DNAJB6 MAP3K14 DZANK1 ATP2B1 YWHAQ EMC3 COL6A1 POLR2J GNAQ CLTC UBXN11 LTBP2 STAT3 GNAI2 GNPTG PPT1 ODAD2 DRAXIN MLLT3 USO1 PPP1R1C SNF8 CD24 TRAK1 GARIN5A WASHC2A ITGB4 WDCP EXTL2 ERV3-1 ZNF282 NUPR1 PDE3A AACS VPS13B ENO2 SRPK1 GPR173 ZNF704 FSD1 BAIAP2L1 C5orf24 SPTLC2 AXL SOBP H1-10 DENND2D SMCR8 GNA13 TGFBR2 PALMD SATB1 PRKAG2 PPARA GDF15 ZSCAN25 TNNT1 SURF4 CWF19L1 GFPT2 SACK1F DGLUCY PHLDB2 MAMDC2 ZNF416 WNT7B TBCK DNAH14 TPM1 SACS ZNF577 ZNF711 HK2 WWC3 HBB NR1D2 ZNF124 ACTB TOM1L2 OLFM2 POTEE MDM4 GBA1 ABCE1 BCAS3 PTMA DPY19L3 FDFT1 UBE2C SYNE2 MSI1 RABGGTB SLC36A1 GLMP MACC1 MED24 AMOTL2 WSB1 CUEDC1 LRRC8C PAG1 CEP170B GABARAPL1 SLC4A11 ARHGAP5 N4BP2 DBP CHRNB1 GLUD1 GIGYF1 MAP3K10 PARP9 IMP4 POLL PIDD1 HOXB5 THRB MYH15 ULK1 CRABP2 ANP32E SERTAD2 RNF44 RAP2A ONECUT2 ELAPOR1 KLC2 AGRN C14orf132 SLC7A11 FGFR2 KIAA1614 TP53INP1 DHX38 POP1 VPS50 SAMD5 ELOB RANBP9 TRIM38 ZCCHC4 CLIP1 MPRIP ADAM19 CD9 SORCS2 NHS INPP5F TOMM20 SESN3 TSN CALHM2 BRI3 HTT OSTC MXD1 PSMB7 RPS24 ARHGEF19 STK10 DNAJB12 SPCS3 GRAMD4 ETS2 GDI2 ACAT1 BLOC1S1 NUCB1 SLC12A9 F5 KTN1 FRRS1 ADAM15 TPD52 STX2 MRC2 YY1AP1 EPHA4 MSI2 CD59 POLR3A SRF VPS25 NFIB PITPNC1 NRIP1 SNRPC STK39 KAZN NEMP2 HNRNPA1L3 WDR24 ERVMER34-1 SLC2A1 HAS3 IMPDH2 KDM1A PCYT2 CYP24A1 IMPA1 DHRS1 MFSD2A CAND1 RASSF2 CPEB2 CLCN7 ANO9 PRSS8 NR1H2 SAPCD2 SIRT2 SP100 MTG2 PAM KAT7 RBM33 PEDS1 KLF6 MPP7 NUP210 NUP214 PPIB MYO18A C12orf75 TMEM64 GNL3 PRF1 ZBTB38 KLRC4 KCMF1 PPP1R37 ABCC3 UCP2 ITM2C RAD23B RPSA MUL1 HINFP MSLN DTX3L FN1 ZFAND1 ERAL1 ZFP14 PDE4D HSP90AA1 PHF6 OSBPL7 MSRB3 SLC26A2 CANT1 MEX3A GOLM1 HSPG2 ARID5B OXSR1 ACSL5 GAL PLB1 CNTNAP3 HEMK1 MTMR2 HOXB3 GPAA1 LNPK TACO1 AGTPBP1 CCDC50 ACSF2 AMD1 CYRIA MACO1 CLPP IPO11 RIMKLA SH3BGRL2 EIF2D CDV3 RRP15 SLC1A3 HSD17B12 SERINC2 SLC38A2 LRP8 DDIT4 SEC13 NCSTN PALB2 KLF9 LAMA4 WDR45 CYFIP1 ULK2 CPS1 WARS1 SMTN ATXN1 MFSD6 CKM DCUN1D3 LEPROT AASS ENTPD7 MORC4 OAS3 RUVBL2 CILP2 MBNL2 ANKRD33B FOXA1 CD164 CERS2 TBC1D5 DDX3X JRK UBALD2 NCDN DUSP10 PDK1 NMD3 DDX28 GTF3A MYCBP ZBTB33 SLC38A7 EID1 BCKDK ABCC2 H2AZ2 PTPRM SNCG CDC42EP4 GRN UBAP2L MADD MCMBP DNMT3B MAN1A1 TBC1D2 MTERF3 GABRE CACHD1 ALKBH3 POLR3G MYEOV SAP30BP CASP2 SYNPO SLC5A3 EPS8 KLF10 VEZF1 TES SLC35E4 BANK1 RAB3A SSTR2 SIDT2 CD55 MAP1LC3B2 RNF125 CNNM2
Column: media-5.xlsx-SIN3B_p_0_05-ensembl_no_ver
Caption: and downregulated (≥1.5fold) within all three conditions when compared to wild-type cells (Fig. 5A, **Suppl. Tab. S4**)  Suppl. Table S4: Differentially expressed genes in SIN3B−/−, SIN3A knockdown, and SIN3B−/−;SIN3A knockdown HCT116 cells

Genes (2072): MRPS23 PRRG2 ZNF385A GABRD SREBF1 SHTN1 GRHL3 DDX3X ZNF385B ARFGAP1 PLAT SORL1 ACSL4 CREBL2 PLCB4 SAMD5 NPM2 SPG7 KRR1 NELFE LRRC57 FAM20B FEM1A ATF7IP2 PHTF2 VTI1A STT3A GLUD1 FZD3 MSX2 KRT80 PLSCR1 ZNF562 ANP32E DUSP4 MSI1 DBF4 ELAPOR1 STING1 CD44 BSDC1 CPEB2 SNRNP70 OGT KPNA6 EIF3F MID1IP1 SYPL1 TMEM59L MGA CDKN2A ARFGAP2 POLR3F TRIM38 DGKH CCDC187 CXCL8 HOXB5 LASP1 RRP36 GAPDH ALDOA S100A11 CD83 GDI1 THBS1 MED15 ARL4D H2BC11 SERINC5 TMT1A SLC35E1 PPP1R3B POLR1E GRPEL1 DDX10 PHAF1 DTX3L NMD3 TPRG1L CCND3 ELOVL5 FOXC1 MORC4 VPS33A DZANK1 SGCB SMS NUPR1 NPLOC4 PHLPP2 GALNT13 SIDT2 TSPAN14 ITGA2 KCTD5 SH3BP5L PAG1 TMEM52 COXFA4 SMAD2 BDNF SLC2A12 GLO1 ADGRA3 RHOBTB3 KIFC3 EPHB3 AREL1 NMT2 FASTKD3 MIS12 SLC38A1 AURKAIP1 PEBP1 DYNLL2 DPYSL2 PDE9A CTTN SIPA1L1 CHRNB1 CXXC1 TRIM24 CYP4F11 DVL2 TPM4 DSC3 TTC7A TBC1D2 RPRD1A UBR5 RPSA SERPINE2 SLC20A1 NEBL CSRP2 GFY FAM111A PDGFC SLC46A1 MRPL10 IMPA1 RNF213 TCP1 CCDC51 SLC39A10 PPP3CA AMDHD2 COMMD2 METTL22 WSB1 SLC7A5 BBS2 CYP27B1 CLCN4 NATD1 ASPSCR1 OPHN1 SYPL2 AK3 PLXNB1 EREG VAMP8 SERTAD2 TEAD1 ATP11C EIF4E3 FN3KRP GTF2F1 TNS3 PRKCZ EMC4 TAPT1 TSPAN13 KLF10 HIVEP3 ANAPC13 ATP2B4 SPEG AMD1 SESN3 RFX7 PJA2 GTF3C5 MTNAP1 KCMF1 MAN1A1 DNAJC3 TRERF1 PIK3C3 ACTG1 UBE2D2 TOM1L2 ZBTB18 CDKAL1 CCDC50 FGFRL1 NTAQ1 TGM2 WASHC2C MLLT3 HMCN2 SIRT7 NQO1 PHLDA1 CSPG4 KPNB1 DGLUCY TEF CD24 AGBL5 SH3PXD2B GNAL KLF5 DDB2 PTPRF CASP2 MED24 URI1 CCNG2 LINGO1 NUAK2 CDKN2B MAML3 TBC1D19 TSG101 YWHAQ C2CD3 SPTLC2 ZNF121 WNT7B SYNE3 RYK ZC3H3 AGPAT3 CKM TCOF1 SEMA3A PGM1 SEMA3B TRAF3 NR1D1 LRP8 IL7 WWC1 HSP90B1 STK10 TTL KCNC4 KDELR2 MXRA7 STK38L UGDH SH2B3 CTSB ATP1B3 GPR3 SMARCAL1 CGGBP1 EML4 AGO2 HOXB6 ATG12 XYLT1 ZFHX2 BRI3BP MSANTD4 CHCHD2 ACACA PLEKHG2 SSTR2 RNF44 DEPP1 ANKRD29 LGALS7 GAN HAS3 G3BP1 S100A4 NUBP2 XBP1 ERO1A ZIC2 ADAM15 DKK1 ATP6V1G1 PCM1 SDC4 UTP4 COQ4 IPO11 TRNP1 PLCL2 POTEE CDK5RAP3 ERRFI1 MFAP2 CEMIP PTPRS MYO10 SH3BP4 PGK1 SMG6 EFTUD2 MYO1B E2F4 LIMK2 NR1H2 SETD7 HOXA9 DCBLD1 ATP6V0D1 ZNF304 LPP DSP APEX2 RAP2A RNF26 KCTD4 WDTC1 AP3M2 B4GALT1 ADPRS ENAH PRF1 NRIP1 MYEOV KLC2 GTF3C2 ZNF714 BAIAP2L1 ZSCAN31 ZC3H12C PTPRG EGLN3 DNER BCKDK TSLIG3A LIN52 RORC TRIML2 SDCBP HSPA13 SLC48A1 GATB DDX49 UMPS USP19 CEP170B PLXNA1 SLC5A3 ENTPD7 CPEB4 MADD PUM3 YY1AP1 AASS PLAGL1 SCRN1 RDH11 FLNB FRMD8 KDM5A RBBP5 FSD1 UBXN4 CD164 VCL PLD1 CCDC138 UST DIP2A PYGB HIF1AN CKAP4 NRBP1 NLGN2 ANXA10 SUMF1 CUL9 PHF6 DNAJC8 EMC3 NKAIN1 PRDM1 TASOR2 ST3GAL1 CSGALNACT2 ABCC2 CYP24A1 SLC39A6 RINL WNK4 IDH3B DENND5B PNPLA2 ELF3 PRRC1 SRI KIF3C ZFYVE26 OR52D1 POLR3A TENM3 IVNS1ABP CD33 NECTIN1 MACO1 ATP13A3 SLC4A11 ZMAT2 EXTL2 YEATS2 CIC DIAPH2 OR51B4 RARG SPRY4 RAB3B YLPM1 PRDX5 HSPA12A ACAT1 CNTD1 TTLL5 ZBTB38 UHMK1 STMN1 TARDBP MKX HSD17B12 SLC26A2 UBALD2 MMP14 BCL11A FBXO44 SSU72 DBP PGF UQCC4 SYT1 CNTNAP3 AGO1 AASDHPPT CRADD ZNF280C TMEM248 RAC3 TBC1D10A MAMLD1 ANKRD27 ASMTL BAX CCNB1IP1 GCN1 CHST6 ABCG2 DYRK2 CLDN4 FBXL18 EFHD2 RTTN ST6GALNAC5 RUVBL2 ACTN4 HRNR PRPF6 CTXN1 KDM3A MBNL3 CDK5R1 NPIPB5 MYO18A TUBA1A ALDH18A1 GLMP IGF2BP3 SMC5 PDIA4 GID4 SDHC CYFIP1 RNF125 ZNF581 HSPG2 ZNF92 ANKZF1 PEPD STT3B CTNND1 CEACAM1 GTF2F2 ZDHHC13 WBP2 ABLIM3 TMEM203 SAT1 CBX3 SLC1A1 ZNF711 IMMT POP4 LPIN3 PDGFA TBX3 MT-ND3 OSGIN1 CYRIA ZNF532 SLC36A1 HACD3 STK39 EIF2B1 HOXB7 CSTA C19orf53 TSC22D4 INPP5F CPNE3 SERINC2 CHD1L COQ8A JPH1 POLR1B EIF2D SULT1A1 VPS11 ST6GAL1 POLR2J HPRT1 DLG4 YBX1 ZDHHC3 PSMD13 PPARA EDC4 ZNF469 LGALS1 SPTLC1 RAN UBA6 SLC35E4 ARRDC4 MRPL39 TANGO2 ADNP THAP12 IGFBP2 PDE4D GPR107 CALU REPIN1 ANK1 SPATS2L TSPAN3 KLF6 PPP2R5B BECN1 MGST1 IFT54 FHAD1 ST6GALNAC4 NECTIN4 KIF26A RPTOR NUMA1 MAOB HOXB4 CDC37 MSI2 TSPAN18 AP5Z1 FASTK TBC1D17 UBAP2L TRIB2 ZNF124 CUEDC1 INAVA ARLN ZBED5 SLC6A9 CKAP2 SPTSSB SLC9A2 ACAT2 EPS8L2 CLDN7 HPCAL4 ZNF516 RFK CEMIP2 LAD1 HINT1 PTPRM LOXL4 KLHL13 TNNT1 JRK DEF8 CD55 CORO1B SH3BGRL2 GLS PARP12 BCAR3 TMTC1 PGS1 FXYD3 NR6A1 SUPV3L1 AP1S1 ZNF254 CASK SMURF2 NEDD1 SEC24D FYTTD1 ZNF646 HDAC4 PCYT2 ANO1 ATP6V1D SOCS4 CD99 PLB1 SERPINE1 SERINC3 KPNA3 CPM MSH6 SCNM1 DNAH14 LAMB2 FADS1 EHF MAPRE1 UBE2C TMA16 ZNF525 SUPT4H1 ANKRD33B LAMP3 HSD17B11 SLC7A1 KCTD10 CTSA HOGA1 DCST2 EME2 PGRMC1 TANK ZNF608 ATP2B1 NUP210 VEZF1 SPG21 GPX8 PDK3 IFIT3 CD320 MEIS2 ANKRD24 ITCH TMEM64 GBA1 IMP4 ULK2 RBM33 LRRC8C SLC16A9 EPHB2 GRIN2C DDX50 PPIF MCM3 CANX SLC25A37 PBXIP1 TUFM PPME1 ASB6 PROSER2 CCDC14 MOCS3 SEC23A PSMB4 EIF6 RBM22 ITM2B CYP4F3 EPB41L5 TP53INP1 COMMD9 OR51B5 PTAR1 ATG14 CPT1A SH2B1 PROM1 CLTC TRMT1 CPOX HGS PTPN1 PRKAG2 ARHGAP18 EMP3 SUPT7L TCF7L1 TJAP1 TTLL3 UBE2J1 GPI SAP30BP MED20 GARIN5A POLR3G LAMB3 AAAS MAGEA3 UBE2D1 GNAI2 SERP1 SYNE2 PAICS RABGGTB WWTR1 TUBA1C MAN2A1 POFUT4 MFSD6 SYTL2 FAHD2A ACADVL NREP ALDH7A1 PXDN MPRIP SP1 ACER2 ISCU LONP1 PCDH7 TUBB4A PDE4B MDM2 NFXL1 EHD2 C18orf21 EP400 TPP1 PLS3 ARFGEF3 ZNF408 FASTKD2 S100A14 KIF5A NABP2 SNX1 ZNF169 HTT HS3ST1 ARHGAP42 PLSCR4 GET3 SACK1F CRIM1 BCAM TNIK PPP2R3A ADIPOR1 RPS24 GIGYF1 RHOA CLIP1 EPHB4 C6orf141 NECAP2 DDX41 DDN H1-2 BORCS8 SMPD4 INTS6L SIRT2 GNA13 FAM110C HEMK1 TNFRSF10C UGP2 ZER1 LAMA3 SCAMP1 TACO1 CLDND1 DNTTIP2 DHRS1 NET1 MCFD2 GDI2 ME2 CCDC9B SMAD3 LFNG CRY2 TAF11 F5 ALDH4A1 MEX3C AGFG1 ACSL5 SATB1 ATP9A ADCY3 SLC24A1 SYNPO HSBP1 VAMP3 NAA15 CDV3 RAB3A MAGOH PWWP3B GTF2H3 ADAM11 LDHA POM121 WASHC2A CPSF7 MUL1 CUL4B SRM FASN GARNL3 MAP1LC3B FBXO32 RASAL2 ZNF503 KLRC4 ORMDL3 CGN PRSS22 PDLIM5 NIT2 SUB1 EIF4E RPL12 GDA MAP2K5 AGFG2 SLC38A2 ETFA APEX1 TMED10 MYRF DDX28 SOBP ACO2 PIAS2 SSR2 LEPROT LYN DGAT1 ZC3HC1 G2E3 SLC38A5 S100A10 EMB VARS1 RECQL5 TMEM200A TNKS CBX6 H1-10 ALDH1A3 MYCBP MRC2 FNBP1 RAB3D TSC2 HKDC1 AKAP3 LTBP1 USP46 RPS6KA1 SCARB1 SLC52A2 SFXN1 CALCOCO1 AVPI1 LAPTM4B ARF6 SRF B4GALT7 RAB6A USP40 STYXL1 IL27RA TMEM184C FOXK1 PFDN1 TP53I11 KDELR3 CDC23 CDS1 HR UBR1 ARHGAP26 TERF2 KRT81 CAMK2D SNX10 EIF3G TRIM3 RFC3 ZNF416 USP10 PIP4K2C KCNK1 NUDCD1 EPRS1 FLYWCH1 SEC13 FTO PPP4C SNTB1 FAM162A FRRS1 LRRC14 F3 UGGT1 NKX1-2 CBFB GNPTG VCAN MOB3B CACHD1 RPS6KB2 PIGL DENND2D ATOX1 IGF2 PRKAB1 ALDH3B1 SFT2D2 NUP214 SEMA6A IFI6 MAMDC2 RRM1 PLXNA2 COASY SORCS2 NGFR GPR173 RIF1 LMO4 TBC1D16 NLRX1 NDUFV1 ANGPTL4 ADCY9 AKR1B10 ZNF197 VSNL1 BRSK1 SOCS2 BCL9L AHNAK CCDC59 ZNF26 ACOX1 MAP2 LGR4 ALDH3A2 NAV1 SEMA3C IGBP1 OSTC ATF6 ABTB3 PAM DAPK1 DNAJB12 ITGB5 SPATS2 STXBP4 TOX4 SLC35F2 DEPDC1 AACS NUP58 TRIM36 SNRPC SLC25A20 C12orf75 PPA1 RPGRIP1L RNF13 MTG2 NECTIN3 DDTL AXL PTP4A1 GALNT10 KDM1A PARP14 PDIA3 VCF1 ZNF282 NPC2 PCDHGA10 HOXB3 TRMT2A HBA1 REXO1 ECT2 RBM42 RAB40C NUCB2 CARMIL2 SLC1A5 B3GNT2 FOS SLC4A7 PTPN12 FERMT1 FBXW2 PALB2 AREG ETV1 MICALL1 CCDC97 CSE1L OR51M1 TNFSF9 UGT8 ATL3 SNF8 TGFB1I1 RAB17 USO1 NUCB1 TEX19 RAD21 FXR1 WLS TRMT44 AKAP8 GOLGA8B EIF3K ATP13A1 KIAA0040 ZNF451 BHLHE40 GNAZ FAM169A SMU1 ZDHHC16 ZC3HAV1 GSDMB GANC MAP1B STAMBP AGRN RPN2 MTRR USP49 PEF1 RFX2 ALDH1L1 COMMD4 FAHD1 ABCD1 MRPS34 EMC1 MCM4 UACA NT5DC2 CAMLG TPM1 BRI3 LAMA5 ATG7 CORO2B PTPA CDK6 AMOTL1 BRPF1 ATXN7L1 WDR37 AP3S1 PPP1R37 EPG5 DNMT3A RBMXL1 TAF1D TRMT61B GDF15 TMEM158 RGS12 TMEM97 POLL SF3A1 LPAR3 MBNL1 PRELID3B SLC2A13 SNCG C14orf132 ODAD2 WASHC5 PDE3B SHC1 TMEM123 RNF123 KIFBP ELP5 SCD LCMT2 STX2 PPIP5K2 NR1D2 NFIB LPCAT4 ACTB TMED7 RIPK2 ZNF117 ETS2 MAP3K5 TGFB1 GOT2 UNK EGR3 CHD9 TFDP2 HBE1 PLEKHG1 CPSF1 MRPL11 INTS13 UNC13A ELOB BLOC1S1 KLHDC4 LTB4R COIL IPMK GABRE MTHFD2 TARBP1 STOM ASTN2 VMP1 RAE1 DUS1L DHCR24 GOLGA3 IRS2 CTNNB1 LRRC47 MAP1LC3B2 TMEM45A PER1 OSBPL6 ZNF33B CES3 SLC35B1 FAM241A FYN SLCO3A1 TNFAIP1 EIF1AD GYG1 SIPA1L2 DDX46 CASP10 FGFR4 AOPEP SLC7A11 PARP9 EIF4A2 RALGAPA2 NOL8 ERAP1 DYNLL1 TUBGCP6 MFN1 C5orf24 FSTL3 EIF4A3 NAP1L1 GAL FARSB JUNB MED25 ZFAND1 ADGRG1 ONECUT2 GPRC5B ADCY1 SSR3 HMGA2 TLR3 CDR2 CREB3L2 TBC1D32 TMEM81 CNKSR1 RNF2 XAB2 GDPD5 RASSF2 CANT1 MAP3K11 MPP7 CEBPZ PPL ZNF518B ATP1A3 OXSR1 TMX4 AGPAT4 MCF2L INPP4A SEC23B ROR1 COTL1 DCUN1D3 TARS1 VAC14 SLC36A4 LRP12 EPHA4 CYSRT1 CD47 RHOD TRUB2 MXD1 SLC25A36 ZMIZ1 ACSF2 MSLN SIAE TES MRPL38 RND3 EPB41L1 ANO9 NFKBIA ATXN1L PARP8 TMEM200B NPM1 MDK DVL3 PNPO HSPA8 FDFT1 GLIS3 PIDD1 LANCL1 PLEKHA4 TNFSF4 SQLE LRRFIP1 GPC4 FOXO6 ESCO1 PIK3R1 THRB SCN3B ADSS2 SURF4 ZNRD2 ERV3-1 FEM1C PDK1 ITPRIPL2 CTSD ZNF423 DPP9 MDM4 NXPE3 COPS7B YIPF4 PRR36 MIDN MFSD2A VPS25 REEP3 MYH15 DPY19L3 VPS50 NUP155 EXOC7 CD9 CKAP5 LYPD6 AMOTL2 GRN RIOX2 CRABP2 MEF2D TBC1D22B CLIC4 LDLRAD3 MEX3A SERPINH1 IKZF2 SLC12A6 ATXN1 NAV3 ZBTB7B ZBTB33 PCSK7 RET AMOT DHX30 CNNM2 CASP4 HOXC13 NLE1 MYPOP SKAP2 KIAA1217 DNAJB6 SLC4A1AP PTK7 EIF2AK2 CBX5 SRSF10 POP1 ERAL1 YIPF6 RRAS TMEM33 FGFR3 DCAF7 EBI3 TFAP2A SLC2A1 HLTF NGDN PLXNB3 MDGA1 SOCS6 RPSA2 VIRMA PTDSS1 CHML IPO5 BTD RAP2B ENPEP TMEM65 DNAI3 SYT7 MIOS CWF19L1 CYP11B1 MTUS1 CLIP4 TPRN VTA1 FUCA1 VPS13B COL6A1 MAN2B1 RNF141 RASD2 ITGB4 FBXW9 ADGRG6 CHMP2B BNIP3L IL15 MAP3K20 HSPD1 GPN2 TMSB10 TMX1 SFSWAP RBM48 DESI2 SNRNP48 TRIM44 ATP6V0A2 STIM2 PPP2R2A KCNH3 MTERF3 DGKA HOXA3 TOMM22 ITPR3 ZNF577 TK2 ARB2A TCF3 BOD1L1 DHX38 OSBPL1A EVA1C GOSR1 ABCA7 MERTK DDT DHX16 PTK2 GFPT1 RTL9 ZNF146 MEF2C GNS PTGS2 ITM2C NEK6 KSR2 STX16 DDX56 RPL13A SERPINB5 ANKRD11 MT-ND5 UBE2G1 VPS33B KLHL7 PDIA6 MID1 FGFR2 ZBTB25 CDC42EP4 DARS1 NCAPD3 SLC35A3 PLAUR KNOP1 PHF5A SOX8 MFN2 OXCT1 ATP6V1C1 GNAQ PACS1 SLC25A12 PGM3 RETREG2 DNAJC10 UBXN11 SART3 JARID2 H2AZ2 CPLX1 DDIT4L LANCL2 AP1M1 PARG SCNN1A ANXA5 TMEM38B MANF RTF2 PRKCA HELLS C8orf33 ACSF3 CYCS WARS1 WWC3 RNF152 NDUFA10 MAPK6 TMEM222 ARID5B CPS1 PARM1 MBNL2 PMS1 SLC37A1 MED6 USP11 TRAK1 ELFN2 RIPOR3 CLPP MAPK13 HEXA CDIN1 HPS6 GRAMD1B LONRF2 SPATA13 PLK2 PSMB7 PRSS23 XPNPEP3 SENP5 MAT2A RAD54L SMARCA2 IGFBP6 ATP11A MSRB3 SENP2 ZNF587 FKBP5 PKN2 BMP1 ARK2C MRPL55 NF2 MCMBP COL9A3 F2R PML FOXA1 ITPRID2 CACNA1A SLC25A32 ZFYVE1 KXD1 TOMM20 PPIE ZNF397 SMCR8 RABAC1 NIPSNAP3A H2AZ1 STC2 PPRC1 ZBED2 RBM19 TBCEL CHST2 ATOSB HSD17B10 KLF12 GABARAPL1 ARNT2 GNAS OR51I2 HYCC2 CEP78 INPP4B TRIR CD2AP FHL2 CNTN1 BMP4 TUBB6 LAMA4 PTPN13 NCSTN GLUL FOSB BBS4 DCAF13 LNPK LIPG PDZD8 PDE3A IMPDH2 CAV2 SAPCD2 MRPS6 PLOD2 SCARB2 WDCP NKIRAS2 HMGXB4 TNS4 MIDEAS NHS DOCK8 SDCBP2 PCNA QRICH1 BAZ1A HSP90AB1 ITGB8 MAL2 UBE3B LBR PALMD EID2B NTN1 RGL3 PPAT IGFBP3 ARF3 SP100 PPP1R1C TRIM56 MAPKAPK5 TFRC ATG13 SKAP1 MACF1 GOLGB1 RBM43 TPD52 TBC1D5 WDR3 NOC2L SAMD4A OAS3 NUCKS1 IRF2BPL EIF3E IK SERBP1 SAR1B PPT1 FCF1 L1CAM FAT2 MISP BAP1 ARFRP1 ARHGEF2 STK17A LCE1C SRPK1 BNIP3 CRAMP1 CEBPG P3H1 HBA2 PIM1 CDHR3 B3GALT5 HADH SF3A3 ZNF586 LCE1E CCND1 ZNF804A DPP8 APH1A ZBTB21 SLC16A7 MSX1 PIK3R4 NME4 TSPAN1 TKT WDR11 ZSWIM8 CRYBG1 FGD6 DPYSL3 PBX1 PALS1 ATIC UBE2H MAP3K10 ALOXE3 STX3 PSAT1 RDH10 RNF167 MAML2 SLC61A1 PHAX DCLK1 RRP15 AP2A2 CAV1 ARMH1 KTN1 EHD1 DHDDS RNF185 CHMP5 GAREM1 G6PD HINFP FAM135A CCN1 LOXL2 VPS4B KITLG MAP3K14 ULK1 ARHGEF4 DOK3 G3BP2 HNRNPA1L3 CD59 CALM1 PTMA RAB5B TRRAP PRKCI IL18 RPE65 GRSF1 TSN BANK1 MTMR2 PRKACB ZBTB5 LYPD6B TBX18 MTAP NPW FECH SPEF2 NBR1 CACNB3 NCDN MINK1 NYAP1 WNT7A CEP170 FHL1 ARHGAP5 GPALPP1 ZBTB20 DTX2 LGALS3 CYB5B NEMP2 MARCKSL1 FA2H PITPNC1 EHD4 VSIR COG4 METTL3 UTP23 DBT ESD ATP6V1E1 PABPC1 BLOC1S6 CFAP74 ZDHHC14 GPATCH3 MRPL50 GPN1 GM2A ITPRIPL1 GATC ZCCHC4 PXN GCLC P2RY6 RBMS2 DDAH1 LGALSL ADAM19 CSNK1G3 SLC17A9 CYRIB BTG1 FN1 SPOCD1 PEDS1 EGR1 TRAF5 CENPF PRDX2 N4BP2 SPCS3 HSP90AA1 NR2F2 C1orf116 IFIT2 SMIM30 PLEKHG4 MRPL9 PHF10 GCA LAMP1 HBB STAT2 DHRS3 UGGT2 MEGF8 NAGPA CYP2S1 EZR FBXL20 SLC35F6 LUZP1 EPB41L2 CIAO3 OCEL1 ABCA12 LTBP2 MCOLN1 KLK6 NOC3L DDIT4 LRIG3 MRPS18A SOWAHC SNX3 NOVA2 LRP6 TXNDC17 SNRNP200 CAND1 ALK MALL PTPN14 WDR45 R3HDM1 GRIPAP1 SYBU RCN2 CCNG1 RPRD1B MGAT5 MAPDA CCDC149 M6PR LUC7L3 TACC1 HDAC7 SF3B2 F2RL1 TMEM41A APLP2 FOXO1 CHD7 ZNF704 OLFM2 TPD52L2 SMARCC1 SIPA1L3 MTOR TTC31 WDR91 AGTPBP1 EMILIN2 MORN1 HK1 KAZN RABEP1 RBP1 ONECUT3 ASPH GTF3A HK2 PPARG SIRT3 PPIB CAPN6 KLF9 OR10H1 GADD45B PKIB MARVELD1 NEURL4 PKD1L2 UBE2E1 NCBP1 SACS MUC2 BCAS3 AKAP12 ABHD17C IFFO2 HCFC1 SIAH2 EXT1 APLP1 FLVCR1 PIK3R3 NAB1 BLOC1S4 OTUD6B WDR24 ANKS1A STAM TBCK RAD23B ARL4C P4HA1 MAGOHB GRHL2 MAT2B ENO2 IL1RAP PSMG1 KPNA2 DDX18 DEGS1 PSME3 FOXN2 ARL8B POLDIP2 PDE2A NRP2 MRPL51 FAM120AOS PFDN5 TRIM29 TMEM106C LMAN1 IFIT1 EPS8 ZNF431 PARP1 ANKRD52 DRAXIN RFLNB GNL3 RIMKLA SNAP47 RANBP9 ALKBH3 PHLDB2 PRKAA2 SLC1A3 HMGA1 SHMT2 GPAA1 ALDOC TNS2 PLP2 DUSP6 KIAA2013 CHD3 POLR2B EEIG1 CTSC CERS2 ZNF468 CILP2 SPDYE1 ABCE1 SOX4 CDK11B ARFGEF2 NIPAL3 TMEM131L SLC38A7 SLC25A16 ATG16L2 LAMB1 AJUBA CALHM2 CBL TMEM245 TCF7 SLC37A2 NDRG1 DUSP10 STAT3 SUSD2 LRRC46 VMA12 SMG8 RBPMS2 CMYA5 VEGFA ZFP14 ABCC3 TMEM132B PRSS3 DNAJC13 NOL9 S100A5 UCP2 TIAM1 GGT5 RGS2 GMPS WRAP53 PSME4 COG1 YPEL5 PI4K2A TRAM2 KCNQ2 ATG4D CLIP2 PPP1R15A FAM32A EMP1 INTS11 DMWD TUBGCP2 RCE1 GPR63 GAS7 ABT1 URB1 TUSC2 CRLF1 ADGRE2 RUNX1 SLC45A1 PABPC3 UBXN1 IGF2R SMIM5 PREPL VKORC1L1 KIAA1614 MACC1 SCYL2 ZNF830 LAMC1 TGFBR2 ITGB1 SESTD1 STXBP6 TAF10 GOLM1 TRIM5 OSBPL7 TMOD3 NR5A2 TIMP1 CLCN7 CMTR1 TGFBR3 PLPPR2 KLHL23 GFPT2 DDA1 XPR1 ADGRF1 KAT7 ERVMER34-1 TNFAIP2 RSBN1L ARC ARHGEF19 ATP1B1 TSPAN6 GRAMD4 SPARC ZSCAN25 DNMT3B PRSS8 EID1 MAT1A DHCR7 DOCK3 RARS1 SLC12A9 RPS29 SPOCK3 TBL3 GUCD1 INTS1 TMTC3 SIN3B KCTD12 GJB2 LDHB NIBAN2 ATF5 PFKFB2 HSPA5 BICDL2 ANAPC2 CTTNBP2 CREBBP OAT SLC16A1 RNF43 SDSL SMTN
Column: media-5.xlsx-SIN3B_p_0_05-symbol

Paper: PMC10634886 (part 1 of 4)
